Paper: PMC13735532
Gene lists read by software from the paper's tables and supplementary files (Rummagene). Names were converted to human gene symbols, whatever the organism studied; row order is not kept.

Column: v1.xml-TABLE_2-Gene; Table2.docx-0-Gene
Genes (9): ARG1, C19orf12, ETHE1, MOCS2, MTHFR, MTR, OPA3, PANK2, SLC25A15
